Source: Rummagene, which extracts columns of genes from supplementary tables. Genes are given as human symbols even where the study used another organism, and not in the table's order.

Genes (55): ZNF92, CAV3, SAP30BP, RAB36, FBXO33, IKBIP, APOC3, UBXN10, XPO7, CCDC40, ST8SIA4, NFIC, C15orf61, CCL13, BRCA2, PPARGC1A, TLL1, PODXL, PROCR, CA4, DDA1, ASPH, GNG7, NUDT15, ATP6V1E1, HAUS6, NGB, RMI2, PRXL2C, SLC31A2, UCN3, LY86, EEF2KMT, CDKAL1, CTBS, FSIP2, CD3E, KLF5, GNG10, DBX2, CFAP410, TFB2M, FABP3, CD86, LLPH, POMP, SMTNL1, SCNN1A, IL22RA1, GZMM, LRRC74A, CCNC, TMEM154, PLEKHA7, IL4R
Column: 12915_2022_1390_MOESM1_ESM.docx-13-Gene
Caption: Genomic landscape of the GCO and GSA. The dark red numbers indicate the following: (**1**)  Additional file 1: Fig. S1. The genome annotation pipeline of the GCO and GSA. Fig. S2. Distribution of the divergence rate of each type of TE in the GCO and GSA genome. Fig. S3. Venn diagram of gene function annotation results of different protein database. Fig. S4. Syntenic blocks shared between the GCO and GSA scaffolds. Grey lines connect matched gene pairs. Fig. S5. Enrichment analysis of positive selection genes. Fig. S6. The ML tree was constructed based on 66 individuals. Fig. S7. The heatmap of identity-by-state distance from 58 individuals. Fig. S8. The ML tree of the 58 individuals. Fig. S9. ADMIXTURE analysis with ancestral lineages K from 2 to 9. Fig. S10. CV-error of ADMIXTURE analysis. Fig. S11. The phylogenetic relationships among Garrulax species constructed by SNAPP software. Fig. S12. Treemix phylogeny of Garrulax species with TMI as root. Fig. S13. The population inference estimated by smc++. Fig. S14. Population inference in GCO. Fig. S15. Nucleotide polymorphism (π) of each individual from GCO and GSA. Fig. S16. Nucleotide polymorphism (π) of ten GCO individuals. The grey shadow means homozygosis gap region. Fig. S17. Nucleotide polymorphism (π) of 11 GSA individuals. Fig. S18. Distribution of inbreeding coefficient (F) in eight Garrulax species. Fig. S19. Distribution of π value for the eight Garrulax species. Fig. S20. The scope of π value for eight Garrulax species. Fig. S21. The scope of heterozygosity rate value for eight Garrulax species. Fig. S22. LD pattern (left) and ROH number (right) for each Garrulax species based on GSA genome. Fig. S23. The scope of FROH for eight Garrulax species. Fig. S24. Comparison missense and synonymous mutations between GCO and GSA. Fig. S25. Distributions of heterozygosity Hp and zHp. Table S1. Summary of the sequencing data for the de novo genomes. Table S2. Assembly statistics of the GCO and GSA genomes. Table S3. Base contents of the assembled genomes. Table S4. Read coverage of genome assemblies. Table S5. The completeness of the two assembled genomes was assessed by CEGMA and BUSCO. Table S6. Prediction of repeat elements in the two assembled genomes. Table S7. Categories of repeat elements. Table S8. Prediction of gene structure in two genomes. Table S9. Gene structure of genomes of Garrulax species and other avians. Table S10. Functional annotation of the predicted protein-coding genes in the Garrulax genome assemblies. Table S11. Statistics of noncoding RNAs of the GCO and GSA genomes. Table S12. Positive selection genes (PSGs) identified in GCO and GSA. Table S13. The information of 25 species download from NCBI database. Table S14. Expanded and contracted gene families identified by CAFE. Table S15. Sequencing data quality of 66 individuals. Table S16. Detailed sampling information of 66 sequenced individuals. Table S17. Pair individuals with closely relationship of 66 specimens. Table  [...]

Genes (11): IKBKE, EIF2D, CNTN2, TMCC2, SLC60A1, CTSE, PIGR, OTUB1, DYRK3, NFASC, NUCKS1
Column: 12915_2022_1390_MOESM1_ESM.docx-24-Gene

Paper: PMC9400264
